Paper: PMC6566564
Gene lists read by software from the paper's tables and supplementary files (Rummagene). Names were converted to human gene symbols, whatever the organism studied; row order is not kept.

Column: br-11-01-0011.nxml--Gene_symbol
Caption: the database, and 21 of the 58 genes downregulated by TL1A are shown in **Table II**  List of the 21 genes downregulated by tumor necrosis factor-like ligand 1ACDC45STAT5BBEND4ALAS2LOC728743LOC100130815LOC255130RBM25PARP15SUFUMUC7VPS35GKN1KRT77GOT1L1DEFA5SLC13A3C10orf137PRTN3RASGRP1IRF4
Genes (19): ALAS2, BEND4, CDC45, DEFA5, EDRF1, GKN1, GOT1L1, IRF4, KRT77, LOC728743, MUC7, PARP15, PRTN3, RASGRP1, RBM25, SLC13A3, STAT5B, SUFU, VPS35
